Paper: PMC6470685
Source: Rummagene, which extracts columns of genes from supplementary tables. Genes are given as human symbols even where the study used another organism, and not in the table's order.

Column: ijms-20-01515.nxml--Receptor
Caption: various mammalian species and found that only 9 receptors were predicted as “alkali-dependent” proteins (**Table 1**)  Sequence analysis of potential “alkali-sensing” receptor tyrosine kinases’ ectodomains from various mammalian species using the AcalPred program. Proteins with a predicted probability of alkaline sensitivity greater than 0.5 are shown in redERBB2ERBB3INSRRPDGFRBFLT3VEGFR1CCK4MST1REPHB4TIE1TIE2DDR2RETROR1ROR2MUSK
Genes (7): ROR2, PDGFRB, TIE1, DDR2, RET, MST1R, ROR1
